Paper: PMC3643598
Source: Rummagene, which extracts columns of genes from supplementary tables. Genes are given as human symbols even where the study used another organism, and not in the table's order.

Column: supp_gkt188_nar-02767-x-2012-File010.xlsx-GM06990_HindIII_CEE_target-TARGET_GENE_SYMBOL
Caption: Supplementary Data
Genes (794): ERP29, IL18RAP, WDR11, C7orf25, WRN, PLGLB2, ZNG1E, SPTBN1, ELF5, GABRA4, MTUS1, MIX23, ELK4, CCL14, FSD2, HBS1L, HPX, ARL5A, DDX31, POLR1E, ZNF565, GTF3C1, ARGLU1, XRN1, C4orf33, SOS2, KATNIP, MR1, SPINT2, ZC2HC1A, SNTB1, IFNAR1, SLC36A1, SERP2, STIMATE, RNLS, ITGA3, RECQL5, INSC, SLC35A5, SIAH2, ODF1, ECHDC1, BAGE5, SLC35B3, SUCLG1, DNAJC24, MRPL35, SPART, PTK2, CYFIP2, HERC5, IDI1, ANXA2, NDUFC1, DACT1, SH2D4B, NEIL3, DTNA, SDF2, IL1A, MAPK14, PRORP, MYCBP, MYO5C, C1orf94, PRIM1, SMG8, NUMB, TSPAN18, ZMYM4, RPL22, ZNF514, HMGCS1, COMMD3, TRAF1, RAMAC, CDK6, ACOXL, DPYS, SOAT1, ZSCAN20, PDE4DIP, YARS2, AKR1D1, MYO19, INPP5F, PON1, CACYBP, PTP4A1, ZC3H10, KLRC1, CEP57, LILRB4, ST3GAL5, MIER1, IQGAP3, ARHGAP24, ELP3, NUP35, C11orf91, GRPEL2, REX1BD, BLNK, FYCO1, RPL41, USP10, OR51L1, CYLC2, SEC22A, CFAP92, HHEX, MRPL22, FAM219B, NUDCD3, PTPRD, KIAA1586, CD2AP, SAA2, DUS4L, GPR171, SAP30BP, GIN1, SEC63, SAMD13, RPL4, ALKBH3, PPAN-P2RY11, ENTPD7, NCOA7, GTPBP10, CDC6, DNAJA4, RNASEL, TIFA, NGLY1, BAGE4, CCSER2, JMY, ALKBH1, EOMES, RNF38, LIN7A, DYNC1I2, SIRT4, MTRF1, SUZ12, CUL3, COG5, DLAT, CDKN2A, ANKRD6, TSPAN19, BUB1B, MAP3K3, PDP1, TMEM219, PCNX4, COMT, LEUTX, ETS2, CFLAR, ZNF345, IL21R, RAD54L2, APOL1, H2AC19, ANKMY2, USP46, ANXA6, GSTM3, SORBS3, DCP1B, TCL1B, HEATR5B, HDAC9, PFDN6, H3C13, ZKSCAN7, SUMF2, SORBS1, SLC9A9, TTC12, BLOC1S5, ZNF416, GSE1, CDK5RAP3, YIPF3, MCF2L, TICAM1, ZNF18, SCAND3, PPP2CB, SUPT6H, PIK3R5, DRAM2, PRMT3, VDAC3, NR2C2, HCN3, LNX2, NDUFS4, RPUSD4, UBA2, CCDC89, OXR1, RIC3, SRBD1, HNF1B, PHF11, FAM133B, SIRAL1, TMED3, METTL5, MKKS, WFDC13, GPNMB, ASB13, CFAP70, EIF4E2, MACC1, CCDC61, CDCA7L, HAL, ZBED6, SRSF3, APOF, MBIP, SLC30A6, HLA-A, THOC5, ZNF668, H2BC13, BRD7, C10orf71, MCU, ANGPTL6, CAB39, DTHD1, DICER1, SPRR4, ST8SIA4, DAGLA, SRSF6, PIK3CG, ACTR3B, DSN1, PLPP5, ESR1, RNF141, SMG5, HFE, TRIM36, RXYLT1, CARF, MS4A6A, CHML, ZNF287, RERG, HEXD, LSM2, CCDC126, XYLT1, DYNLL1, NFE2L2, CCNJ, FRRS1, RBM17, METTL13, B4GALNT3, C18orf32, EFHB, MTRR, KATNAL2, EAPP, PCDHGC4, MACF1, IL10, FAM117B, ERMAP, NRXN3, ANKAR, PPP2R3C, SGO1, REST, SEPSECS, KCTD6, RAPGEFL1, EPHX1, MAP9, HSPA13, WDR93, CYB5R5, COPB1, HPS4, ENKUR, TLR2, LRRC70, RGS2, SLC31A1, NOC3L, ANKFY1, MIA3, HDIP1, CLIC6, USF3, GBP1, RUBCN, SLC17A5, ZNF146, PPP1R21, ZWINT, FYTTD1, WDR1, BACE2, LTN1, ITGA1, BZW2, ORC1, ZDHHC23, ZDHHC14, PPP2R2A, TMOD1, BCAT1, ENY2, SIDT2, FXR2, DCDC1, POLR1C, SLC26A8, LACTB, TMEM140, DHX34, LIPJ, SLIRP, ALOXE3, ZNF438, CLEC1B, PLD1, PSMB2, OXSR1, ZNF112, IL15, CDK14, MOB1A, RTN1, TIGD2, ZNF860, MRPL37, H2AC13, LLPH, GTF2A2, RFC3, SMC6, SPPL2A, H3C12, ZNHIT6, TRIM61, HUS1, TNFRSF19, MRPS18A, CFAP418, TTC17, CTU1, SYVN1, FAM111A, CBY2, WDR12, USP12, USP25, UBE2E3, FXYD1, DOK2, SMIM14, TSEN15, PRR4, PHTF2, MMUT, SLC38A1, C5orf15, TRMT13, MGST1, RPS3, NUCB2, DYRK3, AKAP3, EVA1A, GUCY1A1, LEPR, SEC24B, MPHOSPH8, NRAS, ESS2, FAM174A, ABLIM1, TSNAX, FASTKD4, LIPN, ENGASE, LPAR6, SCGB2A2, SELP, JDP2, CLK3, AQR, SECISBP2L, POLR1B, TRAPPC10, DEPDC5, RMP64, TM9SF1, ATP6V1G3, TMEM116, LBH, STARD3NL, CUL2, CDC42SE2, H4C1, FAM185A, PDE4B, SFSWAP, RGS3, ADAR, ASPHD1, EPM2AIP1, C1orf185, EIF3M, PSPC1, BPGM, NEDD4L, ADD3, PPM1H, COX7A2, OSBPL8, BRMS1, TSLIG3B, SLC22A15, PSMA5, PPIF, ZNF616, ATPAF2, DIP2A, GLRX5, SMC5, RTF2, XCR1, BTLA, RIPK2, DCP1A, TIMM10, PELO, ATP5MC2, STK38L, JAM3, PARP1, BAGE, TMEM79, GPATCH11, NUDT6, FBXO34, CH25H, MTFR2, TOB1, FAM168B, ZNF260, RFC1, TUBB6, TOMM34, SSX2IP, CDK5RAP2, GHITM, RPL5, CLEC2B, SRP19, CALU, DNAJC17, TAF12, NEMF, MBLAC1, RAVER2, ACVR2A, TNIP1, HCLS1, RNF103, GINS3, IL6R, RPF2, RUSC1, STOML2, LEPROT, EHMT1, ARL5B, FAM184A, NNAT, UBLCP1, QDPR, ZBTB10, PRH1, SGTB, TIPE2, SHPRH, NEK10, CDC37L1, CRIPT, LNPEP, H3C10, ZNF620, LIMA1, ACTR1A, CARD16, CARD8, GID4, ITIH5, TSPAN5, LENG8, OXSM, TXNDC11, FGD6, SPACA9, MRPS22, SLC39A10, HS2ST1, TMEM144, ZC3H13, CADM4, MTAP, UCHL1, FAS, TRIM69, TRIM45, SLC26A6, PLEKHB2, DPYSL2, IRF4, MED6, S1PR5, HS6ST3, ALCAM, GFM1, SKIC8, SLA2, DNAI4, EFNA1, NOL4L, ZNF804A, RGS1, OSR1, HLA-DMB, UGP2, MT2A, PC, PSMD5, SHLD1, DUSP19, YTHDF3, METTL4, ATAD1, DENND2D, HSP90AA1, AIM2, THAP10, SFRP4, CYP7B1, CLDND1, ZWILCH, TMEM100, DPEP2, RNF183, H2AC18, CCDC6, TXNRD2, PMEPA1, FAM47E, TTC39C, NDUFAF4, MRPL53, FAM162A, DCTD, LIG4, CWF19L2, MTFR1, STRADB, PACRGL, H2BC18, EGLN3, SYNRG, BRAF, MARCKS, C15orf40, PGAP2, ZNF20, MCM10, KRTAP13-2, OR51E2, OPN5, CAAP1, CDC42, ARRDC3, ZNF540, SMYD5, EVI2B, DDX6, CLASRP, KCNV1, VLDLR, FAM114A1, RGP1, GSAP, KCTD3, CD86, TOM1, SRRD, NLN, BRWD1, PEX26, EFCAB12, TOP2B, LILRB2, CFAP69, LRRC49, SAMD12, HYI, LRTOMT, CREB5, GPR155, COA1, MAN2A1, DHX30, GSDME, RCSD1, FAM177A1, SNAI2, INPP5E, CBLB, IRF5, BET1, DIXDC1, H4C9, CENPQ, BBS12, MAN1A1, RDH5, TNPO1, CD1B, NPTN, RBBP9, KLHL9, LRRIQ1, ATG3, CHEK1, CXCL10, PRPF40A, HSF2, ZNF217, FKBP15, RETREG3, MED13, AKIRIN1, ARL6IP6, MTURN, ZKSCAN2, SPG21, CGRRF1, PROM1, CFAP61, PTGS2, SLC27A2, AP2B1, BAGE3, ARHGAP25, ZNF547, OSBPL10, C8A, TUBG1, ARSG, LHFPL6, LGMN, R3HCC1L, IDE, CTSZ, ARHGEF7, QTMAN, ZNF485, CHRNA9, ARFGAP3, TIPRL, DENR, TPT1, IFIT1, NAGPA, EXOC1, IRAG2, VCPKMT, AVPI1, RCC2, ZFP82, EIF2B2, RPA3, ZNF501, SIRPB2, B3GALT2, NEK11, VPS45, HLA-DPA1, GK5, ADAM29, XPO7, SKAP2, TPK1, GALC, CMSS1, RPS19, FASTKD3, ADCY10, CPQ, DUSP14, PARD6B, TRAK2, WNT2B, CCDC62, HOPX, ZNF622, TIGD1, PICALM, IFT38, TIGIT, STAT2, VEZT, FANK1, THNSL1, TTF1, SPCS3, FAM76B, SERTAD2, GTPBP8, YWHAQ, APPBP2, ZDBF2, MLH1, GADD45A, APOBEC4, NEDD9, CHCHD3, PRPF38A, VPS39, SMPDL3A, C10orf88, NT5C3A, SAA1, ZNF546, CTLA4, STARD13, TMED5, CLTA, SAMSN1, PIGF, UBALD2, TPD52L3, ELF1, KIAA1614, CORO2A, FUCA2, PPAN, LRRC28, GRAMD2B, SHBG, ZNF181, EPCAM, ADIPOR1, MYO1D, NFIA, C1RL, BTBD8, H4C11, OPA1, LARP1, RNF182, PLGLB1, OGFOD3, FHIT, USP17L2, QSER1, CLIP4, PURG, SORBS2, CCNE1, KLF15, HINT3, TWF1, SELENOK, UBR3, NF2, STAB2, ATP5MK
